Source: Rummagene, which extracts columns of genes from supplementary tables. Genes are given as human symbols even where the study used another organism, and not in the table's order.

Genes (1638): A3GALT2 A4GALT A4GNT AATF ABCA1 ABCA12 ABCA5 ABCA6 ABCA7 ABCB11 ABCB6 ABCC4 ABCC5 ABCG1 ABO ACAN ACBD3 ACER2 ACER3 ACHE ACO1 ACSL3 ACTL7A ADAM10 ADAM17 ADCY3 ADRB2 AFTPH AGBL4 AGPAT3 AGRN AGRP AGTRAP AHSG AIMP1 AJUBA AKAP8 AKAP9 AKR7A2 AKR7A3 ALB ALKBH5 ALX1 AMELX AMFR ANGEL1 ANGPTL3 ANK3 AOC3 AP1AR AP1B1 AP1G1 AP1G2 AP1M1 AP1M2 AP1S1 AP1S2 AP1S3 AP2A1 AP3B1 AP3B2 AP3D1 AP3M1 AP3M2 AP3S1 AP3S2 AP4B1 AP4E1 AP4M1 AP4S1 APBA1 APBB2 APC APC2 APH1A APLP1 APOA5 APOE APOO APP AQP2 ARAP1 ARCN1 ARF1 ARF3 ARF4 ARF5 ARF6 ARFGAP1 ARFGAP2 ARFGAP3 ARFGEF1 ARFGEF2 ARFGEF3 ARFIP1 ARFIP2 ARFRP1 ARHGAP21 ARHGAP32 ARHGAP33 ARHGAP4 ARHGEF2 ARL1 ARL17B ARL2 ARL3 ARL5A ARL5B ARL5C ARMH3 ARRB1 ARSB ARSL ARV1 ASAH2 ASAP2 ASH1L ASIC1 ATAT1 ATF6 ATF6B ATG9A ATG9B ATL1 ATP11A ATP1A1 ATP1A3 ATP2C1 ATP2C2 ATP6V0A1 ATP7A ATP7B ATP8A1 ATP8A2 ATP8B1 ATP8B2 ATP8B3 ATP8B4 ATP9A ATP9B ATR ATRN ATXN2 AVPR1B AVPR2 AZIN2 B2M B3GALNT1 B3GALT1 B3GALT2 B3GALT4 B3GALT5 B3GALT6 B3GAT1 B3GAT2 B3GAT3 B3GNT2 B3GNT3 B3GNT4 B3GNT5 B3GNT6 B3GNT7 B3GNT8 B4GALNT1 B4GALNT2 B4GALNT3 B4GALNT4 B4GALT1 B4GALT2 B4GALT3 B4GALT4 B4GALT5 B4GALT6 B4GALT7 B4GAT1 BACE1 BACE2 BAIAP2 BAIAP3 BARX2 BCAN BCAP31 BCL6 BCL9 BDKRB2 BECN1 BEND5 BET1 BET1L BGLAP BGN BICD1 BICD2 BIRC6 BIRC7 BLZF1 BMP1 BOK BPNT2 BSG BST2 C11orf24 C17orf75 C1GALT1 C1GALT1C1 C6orf89 CA4 CABP1 CABP2 CABP7 CALN1 CALR CALU CAMK1G CAMKMT CAMSAP2 CAND1 CANT1 CAPN2 CAPN8 CASD1 CASQ1 CAT CAV1 CAV2 CAV3 CBFA2T3 CBL CBLN3 CBY1 CCDC110 CCDC170 CCDC186 CCDC88A CCDC88B CCDC91 CCN2 CD14 CD1B CD1C CD1E CD2 CD247 CD33 CD36 CD3E CD40LG CD44 CD55 CD59 CD74 CDC42 CDC50A CDC50B CDH1 CDH15 CDIPT CDK13 CDK5RAP2 CEP57 CEP83 CEP85 CEPT1 CERKL CERT1 CGA CHAC1 CHEK2 CHIC2 CHID1 CHP1 CHPF CHPF2 CHPT1 CHST1 CHST10 CHST11 CHST12 CHST13 CHST14 CHST15 CHST2 CHST3 CHST4 CHST5 CHST6 CHST7 CHST8 CHST9 CHSY1 CHSY3 CIB1 CIMAP3 CIT CLASP1 CLASP2 CLBA1 CLCC1 CLCN3 CLCN4 CLCN5 CLEC16A CLEC18A CLEC18B CLEC18C CLIC5 CLINT1 CLIP3 CLN3 CLN5 CLSPN CLSTN1 CLSTN2 CLSTN3 CLTA CLTB CLTC CLTCL1 CLU CLVS1 CLVS2 CNIH1 CNST CNTNAP2 COG1 COG2 COG3 COG4 COG5 COG6 COG7 COG8 COL1A1 COL26A1 COLEC10 COMMD9 COP1 COPA COPB1 COPB2 COPE COPG1 COPG2 COPZ1 COPZ2 COQ6 CORO7 CPE CPQ CPTP CRACR2A CREB3 CREB3L3 CREB3L4 CREG2 CRELD2 CRHBP CRYAB CRYZL2P-SEC16B CSDE1 CSGALNACT1 CSGALNACT2 CSNK1D CSPG4 CSPG5 CST3 CST7 CTLA4 CTSC CTSL CTTN CUBN CUL3 CUL7 CUX1 CXCL14 CYBA CYBB CYP2E1 CYTH1 CYTH2 CYTH3 CYTH4 DACH1 DAG1 DAOA DAPK2 DBI DBNL DCLRE1C DCN DDHD2 DDI2 DDX31 DDX54 DEFA1 DEFA1B DEFA3 DEFA4 DEFA5 DEFA6 DEFB1 DEFB103A DEFB103B DEFB4A DENND4B DENND4C DENND5A DHCR24 DHH DIPK2A DLG1 DNAAF6 DNAJC5 DNM1L DNM2 DNM3 DNMBP DOCK4 DOP1A DOP1B DPP7 DPY30 DRAM2 DRC4 DRD2 DSE DSEL DUSP10 DUSP26 DUX4 DYM DYNAP DYNC2H1 DYNC2LI1 DYNLT1 EBAG9 ECE2 ECPAS EEF1AKMT4-ECE2 EGFR EHF EI24 EIPR1 ELAPOR1 ELF3 EMC8 EMID1 EMP2 ENPP7 ENTPD4 ENTPD6 ENTPD7 EPHA4 EPHB2 ERC1 ERGIC1 ERGIC2 ERGIC3 ERMAP ERO1A ESCO2 ESR1 EXOC3 EXT1 EXT2 EXTL1 EXTL3 F10 F2 F2R F2RL1 F5 F7 F8 F9 FAIM2 FAM114A1 FAM174B FAM20A FAM20B FAM20C FAM234B FAM241A FAM3C FAM91A1 FASN FAT2 FBXW7 FBXW8 FCGR2A FES FEZ1 FGD1 FGD2 FGD3 FGD4 FGD5 FGD6 FGF23 FGF7 FGFR2 FGFR3 FGFR4 FGFRL1 FHDC1 FIBIN FIG4 FKRP FKTN FLNA FMNL3 FMOD FNDC3A FOLR1 FTCD FURIN FUT1 FUT2 FUT3 FUT4 FUT5 FUT6 FUT7 FUT8 FUT9 FYCO1 FZD5 FZD8 FZD9 G2E3 GABARAP GABARAPL1 GABARAPL2 GAD2 GAK GAL GAL3ST1 GAL3ST2 GAL3ST3 GAL3ST4 GALNT1 GALNT10 GALNT11 GALNT12 GALNT13 GALNT14 GALNT15 GALNT16 GALNT17 GALNT18 GALNT2 GALNT3 GALNT4 GALNT5 GALNT6 GALNT7 GALNT8 GALNT9 GALNTL5 GALNTL6 GALT GANAB GAPT GARIN1A GARIN1B GARIN3 GARIN4 GARIN5A GAS6 GASK1A GASK1B GBA1 GBA2 GBF1 GBGT1 GBP1 GBP2 GBP3 GBP4 GBP5 GCC1 GCC2 GCNT1 GCNT2 GCNT3 GCNT4 GCNT7 GDF15 GDI1 GDI2 GDNF GFRA1 GFY GGA1 GGA2 GGA3 GGTA1 GIGYF2 GIMAP1 GIMAP7 GIMAP8 GJA1 GKAP1 GKN1 GLA GLB1 GLCE GLG1 GLIPR2 GLT6D1 GLT8D1 GLT8D2 GLYCTK GNAI3 GNAQ GNPNAT1 GNPTAB GNPTG GOLGA1 GOLGA2 GOLGA3 GOLGA4 GOLGA5 GOLGA6A GOLGA6B GOLGA6C GOLGA6D GOLGA6L7 GOLGA7 GOLGA7B GOLGA8A GOLGA8B GOLGA8G GOLGA8H GOLGA8J GOLGA8K GOLGA8M GOLGA8N GOLGA8O GOLGA8Q GOLGA8R GOLGA8S GOLGA8T GOLGB1 GOLIM4 GOLM1 GOLM2 GOLPH3 GOLPH3L GOLT1A GOLT1B GOPC GORAB GORASP1 GORASP2 GOSR1 GOSR2 GPC1 GPC2 GPC3 GPC4 GPC5 GPC6 GPER1 GPHRA GPHRB GPR107 GPR108 GPR143 GPSM1 GRB2 GRINA GRM6 GRN GSAP H1-0 HACE1 HAS1 HAS2 HAS3 HCK HDAC3 HDAC5 HEPACAM2 HERC1 HFE HHAT HID1 HIP1 HLA-A HLA-B HLA-C HLA-DPA1 HLA-DPB1 HLA-DQA1 HLA-DQA2 HLA-DQB1 HLA-DQB2 HLA-DRA HLA-DRB1 HLA-DRB3 HLA-DRB4 HLA-DRB5 HLA-E HLA-F HLA-G HOOK2 HOOK3 HPD HRAS HS2ST1 HS3ST1 HS3ST2 HS3ST3A1 HS3ST3B1 HS3ST4 HS3ST5 HS3ST6 HS6ST1 HS6ST2 HS6ST3 HSPB6 HSPG2 HTR5A HTR7 HTT HYAL2 ICA1 ICA1L ID1 IER3IP1 IFNGR2 IFT20 IFT27 IFT57 IGF2R IGFBP1 IGFBP6 IHH IL15 IL15RA IL17RD INPP5B INPP5E INPP5K INPPL1 INS IRGM ITGA5 ITM2A ITM2B ITM2C JAKMIP2 JAKMIP3 JAM3 KBTBD8 KCNA5 KCNE1 KCNE2 KCNIP3 KCNJ2 KCNJ6 KCNS3 KDELR1 KDELR2 KDELR3 KDR KEL KERA KIAA0319L KIF13A KIF1C KIF20A KIFAP3 KIFC3 KLF5 KLHL20 KLK11 KPNA2 KRAS LALBA LAPTM4A LARGE1 LARGE2 LAT LAX1 LDLR LDLRAD4 LEPROT LFNG LGI1 LGR5 LGR6 LHB LIMK2 LIPG LITAF LLGL1 LMAN1 LMAN1L LMAN2 LMAN2L LMTK2 LMTK3 LPCAT1 LPCAT2 LRBA LRP1 LRP2 LRP6 LRPAP1 LRRK2 LST1 LTAP1 LTBR LUM LYN LYPLA2 LYSET LYSMD3 LZTR1 M6PR MACF1 MALL MALRD1 MAMDC4 MAMLD1 MAN1A1 MAN1A2 MAN1B1 MAN1C1 MAN2A1 MAN2A2 MANEA MANEAL MANSC1 MAP2K1 MAP2K2 MAP4K2 MAP6 MAP6D1 MAPK1 MAPK15 MAPK3 MAPK8IP3 MAPKAP1 MAPRE1 MARCHF1 MARCHF2 MARCHF4 MARCHF9 MARF1 MBTPS1 MBTPS2 MCFD2 MCOLN1 MDGA1 MFNG MGAT1 MGAT2 MGAT3 MGAT4A MGAT4B MGAT4C MGAT4D MGAT5 MGAT5B MICALL1 MID1 MIF4GD MINK1 MLANA MMD MMD2 MME MMGT1 MMP11 MMP14 MMP16 MMP24 MOB4 MOSMO MOSPD1 MPHOSPH9 MPIG6B MPL MPLKIP MPPE1 MR1 MS4A4A MS4A6A MS4A6E MS4A7 MSH6 MSLN MTOR MTTP MTUS1 MUC1 MUC12 MUC13 MUC15 MUC16 MUC17 MUC19 MUC2 MUC20 MUC21 MUC3A MUC4 MUC5AC MUC5B MUC6 MUC7 MUCL1 MYDGF MYMK MYMX MYO18A MYO1B MYO6 MYOC MYRF NAA11 NAA25 NAA60 NAGPA NAPEPLD NAPG NBEA NCALD NCAM1 NCAN NCF1 NCS1 NCSTN NDFIP1 NDFIP2 NDRG2 NDST1 NDST2 NDST3 NDST4 NECAB3 NEDD4 NEDD4L NEDD9 NEO1 NFE2L2 NGF NHS NLGN1 NLRP2 NLRP3 NLRP5 NMNAT2 NMT2 NOD2 NOS3 NOSIP NOTCH1 NOTCH2 NOTCH3 NOTCH4 NPC1 NPY NRAS NSF NSFL1C NSG1 NSG2 NTN3 NTSR1 NUCB1 NUCB2 NUDC OBSL1 OCIAD1 OCIAD2 OCRL OGN OLFM3 OMD OPALIN OPRM1 OPTN OSBP OSBPL11 OSBPL9 OTOF P2RX3 P3H2 PACS1 PAK4 PALS1 PAM PAQR3 PAQR8 PARM1 PARP10 PCGF5 PCSK1 PCSK1N PCSK2 PCSK4 PCSK5 PCSK6 PCSK7 PCSK9 PDCD10 PDE2A PDE3B PDE4DIP PDE9A PDGFA PDGFB PDGFC PDGFD PDGFRA PDGFRB PDXDC1 PERP PEX5 PGAP2 PGAP3 PGAP4 PHAF1 PHETA1 PHETA2 PHEX PHF7 PHTF1 PI4K2A PI4K2B PI4KB PICALM PICK1 PIDD1 PIK3C2A PIK3R1 PIKFYVE PITPNB PITPNM1 PJA2 PKD1 PKD2 PKDCC PKHD1 PKMYT1 PKN3 PLA2G4A PLA2G5 PLAGL1 PLCB2 PLCE1 PLD1 PLD3 PLD4 PLD6 PLEKHA3 PLEKHA8 PLEKHJ1 PLEKHM3 PLIN3 PLK3 PLOD3 PLPP3 PLSCR1 PMEL PMEPA1 PMF1 PNRC2 PODXL2 POFUT2 POFUT3 POFUT4 POLQ POMGNT1 POSTN PPHLN1 PPIL2 PPP1R15A PPP2R3C PPP2R5C PPT1 PRAME PRCD PRDM2 PRELP PREPL PRKAA2 PRKCE PRKCI PRKD1 PRKD2 PRKG1 PRKN PRMT5 PRNP PROC PROS1 PROZ PRRC1 PRUNE2 PSEN1 PSEN2 PSENEN PSKH1 PSMG1 PTCH1 PTGDS PTGES2 PTGFRN PTGS1 PTHLH PTPRN PWP1 PXYLP1 PYCARD QPCTL QSOX1 QSOX2 RAB10 RAB11A RAB11B RAB11FIP5 RAB12 RAB13 RAB14 RAB18 RAB1A RAB1B RAB20 RAB21 RAB25 RAB26 RAB27B RAB29 RAB2A RAB2B RAB30 RAB31 RAB32 RAB33A RAB33B RAB34 RAB36 RAB37 RAB38 RAB39A RAB39B RAB3B RAB3GAP1 RAB3IP RAB40A RAB40C RAB41 RAB43 RAB6A RAB6B RAB6C RAB6D RAB7A RAB7B RAB8A RAB9A RABAC1 RABEPK RABGAP1L RAC1 RAD23A RAF1 RAP1GAP RAPSN RASGRP1 RASIP1 RASSF2 RBFOX1 RELCH RER1 RESP18 RETREG1 RFFL RFNG RGP1 RGS19 RGS20 RHBDD2 RHBDF1 RHBDF2 RHEB RHO RHOBTB3 RHOD RHOU RIC1 RIC3 RIPOR1 RIT2 RMDN2 RND3 RNF121 RNF122 RNF125 RNF128 RNF133 RNF144A RNF148 RNF149 RNF175 RNF183 RNF24 ROCK1 RP2 RPGR RPH3A RPS12 RRAS2 RSAD2 RTN1 RTN3 RUBCN RUSC1 RXYLT1 S100A1 S100A3 SACM1L SAMD8 SAR1A SAR1B SART1 SCAMP1 SCAMP2 SCAMP3 SCAMP4 SCAMP5 SCAP SCARA3 SCARB2 SCFD1 SCLY SCOC SCRG1 SCYL1 SCYL2 SCYL3 SDC1 SDC2 SDC3 SDC4 SDCBP2 SDE2 SDF4 SEC14L1 SEC16A SEC16B SEC22B SEC23A SEC23IP SECTM1 SELENOH SELENOI SELENOK SELENOM SEMA6D SERINC3 SERINC5 SERPINA1 SERPINB9 SFTA2 SGCE SGMS1 SGMS2 SGSM1 SH3GL2 SH3GLB1 SH3RF1 SHH SI SIPA1 SIPA1L3 SLA2 SLC10A7 SLC16A13 SLC18A3 SLC1A6 SLC22A13 SLC24A5 SLC26A11 SLC29A3 SLC2A1 SLC2A4 SLC30A1 SLC30A10 SLC30A5 SLC30A6 SLC30A7 SLC30A8 SLC33A1 SLC35A1 SLC35A2 SLC35A3 SLC35A4 SLC35A5 SLC35B1 SLC35B2 SLC35B3 SLC35B4 SLC35C1 SLC35D1 SLC35D2 SLC35D3 SLC35D4 SLC35E1 SLC35E2B SLC35E3 SLC35E4 SLC35G2 SLC35H1 SLC38A10 SLC39A11 SLC39A13 SLC39A7 SLC39A9 SLC50A1 SLC66A2 SLC9A7 SLC9A8 SLPI SMAD6 SMO SMPD3 SMPD4 SNAP25 SNAP29 SNAPIN SNTB2 SNX1 SNX17 SNX9 SOD3 SORCS1 SORL1 SORT1 SOST SPAG17 SPATA16 SPEF2 SPG21 SPP1 SPPL2B SPPL3 SPRING1 SPRR3 SPRY1 SRCAP SREBF1 SREBF2 SRGN ST3GAL1 ST3GAL2 ST3GAL3 ST3GAL4 ST3GAL5 ST3GAL6 ST6GAL1 ST6GAL2 ST6GALNAC1 ST6GALNAC2 ST6GALNAC3 ST6GALNAC4 ST6GALNAC5 ST6GALNAC6 ST8SIA1 ST8SIA2 ST8SIA3 ST8SIA4 ST8SIA5 ST8SIA6 STC2 STEAP2 STEAP4 STING1 STIP1 STK16 STK24 STK25 STK26 STMN2 STMN3 STMN4 STRN3 STS STX10 STX11 STX12 STX16 STX18 STX4 STX5 STX6 STX8 SULF1 SULF2 SUN5 SURF4 SVIP SYAP1 SYBU SYN1 SYNDIG1L SYNE1 SYNRG SYS1 SYT1 SYT11 SYT17 SYT4 TAF11 TANGO2 TAPBP TAPBPL TAS2R16 TBC1D14 TBC1D20 TBC1D23 TBC1D5 TCP1 TDRD3 TENM1 TENM2 TENT4A TEPSIN TEX261 TGFB1 TGFBI TGM4 TGOLN2 TJAP1 TLCD3B TLR1 TLR2 TLR3 TLR4 TLR6 TLR7 TLR8 TLR9 TM9SF2 TM9SF4 TMBIM1 TMBIM4 TMC6 TMC8 TMCO1 TMED1 TMED10 TMED2 TMED3 TMED4 TMED5 TMED6 TMED7 TMED9 TMEM115 TMEM130 TMEM132A TMEM165 TMEM167A TMEM167B TMEM192 TMEM214 TMEM230 TMEM43 TMEM45B TMEM50B TMEM59 TMEM59L TMEM79 TMEM87A TMEM87B TMF1 TNFRSF10A TNFRSF1A TNKS TNKS2 TNRC6A TOM1L1 TP73 TPP1 TPPP TPST1 TPST2 TPTE2 TRAF3IP3 TRAPPC1 TRAPPC10 TRAPPC11 TRAPPC12 TRAPPC13 TRAPPC14 TRAPPC2 TRAPPC2B TRAPPC2L TRAPPC3 TRAPPC3L TRAPPC4 TRAPPC5 TRAPPC6A TRAPPC6B TRAPPC8 TRAPPC9 TREML1 TRIM22 TRIM23 TRIM3 TRIM68 TRIM7 TRIP10 TRIP11 TRPC7 TRPM4 TRRAP TSC2 TSNAX TTC3 TVP23A TVP23B TVP23C TXNDC8 UBA5 UBAC1 UBASH3A UBIAD1 UBXN2A UBXN2B UGCG UMOD UNC13B UNC45A UNC50 UNC93B1 USO1 USP32 USP33 USP6 USP6NL UST UXS1 VAC14 VAMP2 VAMP3 VAMP4 VAMP5 VAMP7 VAPA VAPB VCAM1 VCAN VCPIP1 VGF VIPAS39 VPS13A VPS13B VPS33B VPS41 VPS45 VPS51 VPS52 VPS53 VPS54 VRK1 VTI1A VTI1B VTN WDFY1 WDR11 WDR44 WDR77 WDR81 WHAMM WIPI1 WLS WNT1 WNT3 WNT3A WNT4 WNT5A WNT5B WNT6 WNT7A WNT7B WWOX XPR1 XYLT1 XYLT2 YES1 YIF1A YIF1B YIPF1 YIPF2 YIPF3 YIPF4 YIPF5 YIPF6 YIPF7 YKT6 ZDHHC1 ZDHHC11 ZDHHC11B ZDHHC12 ZDHHC13 ZDHHC14 ZDHHC15 ZDHHC16 ZDHHC17 ZDHHC18 ZDHHC19 ZDHHC2 ZDHHC20 ZDHHC21 ZDHHC22 ZDHHC23 ZDHHC24 ZDHHC3 ZDHHC4 ZDHHC5 ZDHHC6 ZDHHC7 ZDHHC8 ZDHHC9 ZFPL1 ZFYVE1 ZG16 ZMYND8 ZNF148 ZNF622
Column: 12920_2024_1823_MOESM1_ESM.xlsx-Table_S1-Table_S1_1643_GARGs_obtained_from_the_GOCC_GOLGI_APPARATUS_gene_set_available_in_the_MSigDB_database

Genes (320): A4GNT ABCA12 ABO ACAN ACHE ADRB2 AGRN AGTRAP ALX1 ANK3 APLP1 APOE AQP2 ARFGEF3 ARHGAP33 ARHGAP4 ARRB1 ARSL ATL1 ATP8A1 ATP8A2 ATP8B3 AZIN2 B3GALT1 B3GALT5 B3GNT4 B3GNT6 B3GNT7 B4GALNT1 BARX2 BEND5 BGLAP BGN BICD1 BIRC7 BMP1 BST2 CA4 CABP1 CABP7 CAMK1G CAPN8 CASQ1 CAV1 CAV3 CCDC110 CD1C CD1E CD36 CD40LG CHPT1 CHST1 CHST11 CHST13 CHST15 CHST2 CHST4 CHST7 CHST8 CHST9 CHSY3 CIMAP3 CIT CLCN4 CLIC5 CLSPN CLU CLVS1 CLVS2 CNTNAP2 COL1A1 COL26A1 CREB3L3 CREG2 CRHBP CRYAB CSGALNACT2 CSPG4 CTLA4 CTSC CYP2E1 DEFB1 DOP1B DRD2 DUSP26 DYNAP EHF ELAPOR1 ELF3 EPHB2 ESCO2 EXT1 EXTL1 F10 F2 F2R FAIM2 FAM174B FCGR2A FEZ1 FGD6 FGF7 FGFR4 FMNL3 FOLR1 FTCD FUT2 FUT3 FUT6 FYCO1 GALNT12 GALNT16 GALNT17 GALNT18 GALNT5 GALNT6 GALNTL6 GASK1A GBP1 GBP5 GCNT2 GCNT3 GFRA1 GFY GGTA1 GJA1 GKAP1 GOLGA4 GOLGA6L7 GOLGA7B GOLGA8A GOLGA8B GOLT1A GPC2 GPC3 GPER1 HAS1 HAS2 HAS3 HEPACAM2 HLA-F HLA-G HS3ST1 HS3ST4 HS3ST6 HS6ST3 HSPB6 HTR7 ICA1 IGFBP1 IL17RD IRGM ITGA5 ITM2A KCNA5 KCNJ6 KDELR3 KEL KIF1C KIF20A KLK11 KPNA2 LARGE2 LAT LGI1 LGR5 LGR6 LHB LIPG LPCAT1 LRRK2 LUM MALL MAN1C1 MANSC1 MAP4K2 MAP6 MAPK15 MARCHF4 MDGA1 MGAT4A MGAT5B MMD MMP11 MMP14 MMP16 MUC1 MUC12 MUC15 MUC17 MUC19 MUC20 MUC21 MUC3A MUC4 MUC5AC MUC5B MUC7 MYO18A MYO1B MYOC NBEA NDRG2 NGF NLGN1 NPY NTSR1 NUCB2 OCIAD2 OGN OTOF P3H2 PAQR8 PARM1 PCSK1 PCSK2 PCSK9 PDE4DIP PDGFA PDGFD PDGFRB PIK3R1 PKDCC PKHD1 PKMYT1 PLAGL1 PLD6 PLOD3 PLPP3 PMEPA1 POLQ POSTN PRAME PRELP PRKAA2 PRKN PROC PROZ PRUNE2 PTGDS PTGFRN PTHLH PTPRN QSOX2 RAB25 RAB31 RAB32 RAB33A RAB39A RAB3B RAB40A RBFOX1 RGS20 RHOU RIC3 RNF125 RNF128 RNF183 RSAD2 SCARA3 SCLY SCRG1 SEC16B SFTA2 SGSM1 SLC1A6 SLC2A1 SLC2A4 SLC35C1 SLPI SMPD3 SNAP25 SOD3 SORCS1 SORT1 SOST SPAG17 SPP1 SPRR3 SPRY1 ST3GAL3 ST6GAL2 ST6GALNAC1 ST6GALNAC5 ST8SIA2 ST8SIA6 STC2 STEAP4 STMN2 SULF1 SVIP SYBU SYT1 SYT4 TENM2 TGFB1 TGFBI TGM4 TLR3 TLR6 TMC8 TMEM130 TMEM132A TMEM45B TPPP TPST1 TPTE2 TREML1 TRIP10 UNC13B USP6NL VCAN VGF VTN WNT7A WNT7B YIPF7 ZDHHC15 ZDHHC19 ZDHHC21
Column: 12920_2024_1823_MOESM1_ESM.xlsx-Table_S2-Table_S2_Differentially_expressed_GARGs_in_the_TCGA-HNSCC_cohort

Genes (69): AGTRAP ARHGAP33 ARHGAP4 ARRB1 ATP8A1 B3GALT5 B4GALNT1 BEND5 BGLAP CABP7 CAV1 CD40LG CHST11 CREB3L3 CREG2 CTLA4 CTSC DEFB1 EHF EPHB2 ESCO2 FAIM2 FMNL3 FUT6 GALNT16 GFRA1 GKAP1 GOLGA8A GOLGA8B GPC2 HS3ST1 HS3ST6 HS6ST3 HTR7 ITGA5 ITM2A KEL KPNA2 LARGE2 LAT LGR5 LRRK2 MMP14 MYO1B NPY OCIAD2 PAQR8 PDGFA PKHD1 PLPP3 PTGDS PTGFRN RAB33A RIC3 RNF128 SCLY SLC2A4 SNAP25 SPP1 ST6GALNAC1 STC2 SYT1 TENM2 TGFB1 TGFBI TMC8 TREML1 USP6NL WNT7A
Column: 12920_2024_1823_MOESM1_ESM.xlsx-Table_S3-Unnamed_5

Paper: PMC10870608
